Gene lists read by software from the paper's tables and supplementary files (Rummagene). Names were converted to human gene symbols, whatever the organism studied; row order is not kept.

Genes (129): ADGRV1 BIRC5 CBL CD70 CDC42EP5 CDK6 CDKN2B CECR2 CHEK2 CHGA CIT COMMD7 CRADD CRYM CSF1R CUL5 CXCL12 CXCR4 DIS3 DLL3 DNMT1 DPF2 DPM3 DUSP10 DYRK2 E2F1 EEF1A1 EGF EHMT1 EID2 EIF2B2 EPC1 ESRRG F5 FADS2 FANCG FASTKD4 FBXW7 FCGR3B FGF10 FGF20 FOS FOXO4 FPR1 GALNT6 GIT2 GLRB GSK3B GTF2F2 HDAC10 HDAC5 HSP90AA1 IFI6 IFNK IL10RB IL31RA INSR KAT8 LARGE1 LCK LIN7A LIPE LTA LY75 MAML1 MAP3K3 MAPRE1 MDM4 MED20 MIPEP MLYCD NCK1 NOTCH1 NOTCH2 NPLOC4 NPTX1 NUDT4 OGG1 OTUD7B PCBP4 PCDHB2 PCNP PDK2 PEX10 PLCE1 PLPP1 PNKP PPARD PPP1R17 PPT1 PRSS2 PTPA PYDC1 RAB35 RABEPK RABGGTA RAD1 RB1 RPAIN RPL3 RRAGA RUNX3 SAA1 SCNN1G SF3B4 SFRP1 SH3GLB1 SIK1 SIRT4 SLC39A1 SLC3A1 SLC7A9 SMARCB1 SNCAIP SOD1 SOST SP1 SYK TAP2 TCF4 TFAP2A TOMM22 TPST1 TRPV4 TSSK6 UBE4B YBX3 ZBTB18 ZNF281
Column: pone.0123047.s004.xlsx-Table_S3_C5_BP_trt_5_-_trt_0-Unnamed_136
Caption: Romer Biological Process gene set analysis comparing 5 mg/kg morphine (trt5) to control (trt0).(XLSX)  Click here for additional data file

Genes (132): BNIP3 CBLB CD79A CDC7 CDKN1A CDKN2C CEP290 CHRNA1 CITED2 CORT CRTAM CRYZ CSF3 CTCF CXCR4 CXXC1 CYBB CYCS DKC1 DLX2 DNMT3A DUSP12 DYRK2 E2F2 ECH1 EEF1E1 EEF2K EGFR EIF1 EIF2A EIF2B3 ERC1 ETV1 F7 FARS2 FBXO5 FCGRT FES FGF16 FGF21 FOSB FOXP3 GABBR1 GALNT7 GLP1R GMFB GRIA1 GTF2H1 HDAC2 HDAC8 HNRNPA1 HTATIP2 IL10RB IL12A IL4 IL6 IRAK1 KATNB1 LCAT LIMK1 LLGL1 LNPEP LYVE1 MAML2 MAP3K10 MAP3K4 MDFI MECP2 MED21 MON2 MPST MSMO1 NCK2 NHERF1 NOTCH2 NPM2 NPY NT5C NUP107 ORC1 OTX2 PCDHB3 PDHB PDK3 PDS5B PEX12 PLCH1 POLA1 PPY PRDM1 PRG3 PROK2 PRSS3 PTPA RAB5A RABGGTB RAD17 RB1 RBL1 RER1 RGS3 RPL30 RSAD2 RUVBL2 S100A11 SELENOS SFPQ SGK1 SH3GLB1 SIRT5 SKP2 SLC39A2 SLC5A7 SMCP SNCA SPACA3 SPHK1 SPI1 SRC TBX1 TBX2 TFAP2B TGFB1 TGFB2 TIMM50 TOMM34 UBR3 UBXN8 VPS45 XCL1 ZNF254 ZNF345
Column: pone.0123047.s004.xlsx-Table_S3_C5_BP_trt_5_-_trt_0-Unnamed_137
Caption: Romer Biological Process gene set analysis comparing 5 mg/kg morphine (trt5) to control (trt0).(XLSX)  Click here for additional data file

Genes (130): CCL3 CD80 CDH1 CDKN1B CDKN2D CEP57 CHRM1 CHRNA7 CLEC3A CRHR1 CRYAA CTBP1 CTNNBIP1 CTNS CYCS CYFIP2 CYGB DAXX DLX5 DNMT1 DNMT3B E2F3 ECHS1 EEF1E1 EGFR EGLN1 EI24 EIF1B EIF2B4 ELMO1 ERCC1 ETV7 F8 FARSB FCN1 FGF18 FGF3 FGR FOSL1 FOXC1 FRK GABBR2 GCK GLP2R GPR45 GRIA2 GTF2H4 HDAC4 HELLS HOMER3 ICMT IL12A IL12B IL5 IL7 ITGA6 KDM5A LGALS13 LIPE LPXN LYZ MAFF MAML3 MAP3K5 MDM2 MED23 MEIS2 MSMO1 MSRA MTX2 NDUFA13 NEBL NHERF2 NOTCH4 NQO1 NT5M NUP133 NUSAP1 ORC2 PCDHB4 PDK4 PEG10 PEX13 PFKFB1 PIM2 PLPP1 POLD1 PRKCG PRKD3 PROK2 PSEN1 PTPRC PTTG1IP RAB7A RAD17 RAD21 RAX RBL1 RBL2 RGS4 RIMS1 RPL31 S100A12 SCG2 SESN1 SFSWAP SLA2 SLC11A2 SLC12A4 SLC40A1 SLC6A14 SMAD3 SNCA SOCS2 SOD1 SPHK1 SQSTM1 ST3GAL2 STUB1 TBX3 TGFB1 TGM3 TIMM17A TONSL TP53 UBR5 USP9X XCR1 ZNF281 ZNF396
Column: pone.0123047.s004.xlsx-Table_S3_C5_BP_trt_5_-_trt_0-Unnamed_138
Caption: Romer Biological Process gene set analysis comparing 5 mg/kg morphine (trt5) to control (trt0).(XLSX)  Click here for additional data file

Genes (132): ADGRG1 CACNA1D CCL5 CD81 CDH13 CDKN1C CDKN3 CFL1 CHRM2 CLCN3 CLEC3B CRHR2 CRIPTO CRYAB CTBP2 CUX1 CXCL10 CYFIP2 CYP4F11 DAD1 DAZ1 DLX6 DMTN DOLPP1 DR1 DUSP2 E2F6 ECI2 EI24 EIF1 EIF2A EIF2B5 EIF5A EP300 ERCC2 EZH2 F9 FCN2 FECH FGF2 FGF4 FOSL2 FOXN3 FRK FTH1 GADD45A GCNT1 GLRA1 GRIK1 GTF2I HDAC5 HEXIM1 HOOK3 IL12B IL15 ILK INHBA INS KIFAP3 LMTK2 LPCAT1 LTB MALT1 MAP2K3 MAP3K6 MAPK1 MAST2 MDM4 MED26 MEN1 MSRA MTHFD2 MXI1 NDUFS4 NEFL NPHP3 NTF4 NTHL1 NUP160 ORC3 PA2G4 PCDHB5 PEX14 PFKFB1 PFKL PIGU PIN1 POLE PRKACB PRLR PSEN2 PTAFR PYCARD RABEP1 RAD50 RAD9A RASA1 RBL2 RBP3 RGN RGS3 RPH3AL RPL34 S100A7 S1PR2 SCIN SETX SLBP SLC13A4 SLC30A5 SLC4A11 SLC6A6 SMAD2 SMAD3 SMC1A SOCS2 SOCS3 SOX15 SPINK5 ST3GAL6 SUPT4H1 TBX4 TCIRG1 TGM5 THRAP3 TIMM17B TPR TSC2 UFD1 USP9Y ZNF345 ZNF593
Column: pone.0123047.s004.xlsx-Table_S3_C5_BP_trt_5_-_trt_0-Unnamed_139
Caption: Romer Biological Process gene set analysis comparing 5 mg/kg morphine (trt5) to control (trt0).(XLSX)  Click here for additional data file

Genes (130): CACNA2D1 CCL8 CD86 CDK13 CDKN2A CDT1 CFLAR CHRM5 CLDN16 CLN5 CRIPTO CTF1 CTSB CX3CL1 CXCL12 DAD1 DAP DAZL DCBLD2 DMBX1 DPH3 DRAP1 DRC4 DUSP22 ECD EDF1 EIF1AX EIF2AK1 EIF5A ENPP1 EPGN EPS15 ERC1 ERCC3 FADS1 FEV FGF3 FGF5 FOXD3 FOXO3 FOXO4 FOXP3 FURIN GADD45B GCNT2 GLRA2 GREM1 GRIK2 HAND1 HDAC8 HEXIM2 HPS4 IL13 IL16 INHA IPO5 IQCB1 KPNA3 LPL LTK LYN MAP3K11 MAP3K7 MAPT MBL2 MDFIC MECP2 MED27 MID1IP1 MTHFD2 MTHFR MYBBP1A NECAB3 NEXN NPM1 NTSR1 NUDT3 NUP205 ORC4 PCBP4 PCDHB6 PEX16 PFKL PFKM PKMYT1 PLCE1 POLE2 PRKD3 PROK2 PSENEN PTGDS PYDC1 RABEPK RAD51 RB1 RCVRN RGS3 RGS4 RHAG RNF139 RPL35 SCAMP1 SCGB1A1 SERTAD1 SESN1 SFN SLC17A1 SLC34A3 SLC7A2 SLC8A1 SLU7 SMAD3 SMAD4 SMC3 SOCS3 SOD1 SPA17 SRGN SULT1A1 SUPT5H TEK TGFB1 TIE1 TIMM23 TNFRSF1A TRAK1 UHRF2 VAMP3 VCX ZNF396
Column: pone.0123047.s004.xlsx-Table_S3_C5_BP_trt_5_-_trt_0-Unnamed_140
Caption: Romer Biological Process gene set analysis comparing 5 mg/kg morphine (trt5) to control (trt0).(XLSX)  Click here for additional data file

Genes (130): CACNB3 CCS CDC123 CDK2 CDKN2AIP CENPF CHRNA7 CLN3 CLN8 CTNNBIP1 CUL1 CX3CR1 CXXC1 CYB5R3 DAP DAP3 DBP DDB1 DMP1 DPM1 DTX1 DUSP3 EDA EIF1B EIF2AK3 ENPP7 ENSA ERBB2 ERC1 ERCC1 ERCC2 ERCC4 FGF2 FGF6 FGF8 FOS FOXE1 FOXP3 FURIN FYB1 GADD45A GADD45G GCNT3 GHRL GLRB GRIK1 GRIK4 HAND2 HELLS HIC1 HRH3 IL17A IL17C INHBA KCNMB2 KCNMB4 KRT19 LTA4H LYN MAML1 MAP3K9 MAPK8IP2 MDFIC MDK MEA1 MED6 MEIS2 MRTFB MTHFR MXD4 MYH10 NANP NF1 NF2 NPPB NUDT5 NUP214 OMP ORC5 PCDHB9 PEX19 PFKM PGD PIN1 PLEKHG5 PLK1 POLG PSEN1 PSMC4 PTAFR PYY RAB3GAP2 RAC1 RAD51B RBFOX2 RDH10 RGS4 RHCG RPL37 S1PR2 SAMD4A SCAMP2 SFN SFRP4 SFTPD SLC17A2 SLC40A1 SLC7A4 SLN SMAD4 SMC1A SMC4 SMNDC1 SOD1 SON SPAG1 SRC SRI SULT1A2 TAF8 TGFA TGFB2 TIMM44 TP53 TRAM1 TRIM15 UPF2 VAPA VCX3A ZNF593
Column: pone.0123047.s004.xlsx-Table_S3_C5_BP_trt_5_-_trt_0-Unnamed_141
Caption: Romer Biological Process gene set analysis comparing 5 mg/kg morphine (trt5) to control (trt0).(XLSX)  Click here for additional data file

Genes (131): CACNB4 CCT8L2 CDC25B CDK4 CDKN2B CFL1 CHEK2 CHUK CLN5 CMKLR1 CUL1 CUL2 CXCL1 CYB5R4 DAP3 DAPK1 DAXX DDB2 DDIT3 DMRT1 DPM2 DUSP11 DUSP4 EDA2R EIF2A EIF2AK4 ERC1 ERCC1 ERCC2 ERCC3 ERCC4 ERCC6 ETNK1 FGF7 FGF9 FLI1 FOSB FOXF1 FTH1 GAD1 GALR1 GAMT GAS1 GCNT4 GLI1 GNA12 GRIN2A GSS HCFC1 HEXIM1 HIF1A HSP90AA1 IL17B IL17RB INSR KCNMB3 KDELR1 LAMC1 MAML2 MAP2K6 MAP4K1 MATN1 MBTPS2 MED1 MED7 MEFV MEN1 MKKS MTCH1 MYH6 NANP NDUFA13 NF2 NFS1 NLRP12 NPR1 NUP42 OLA1 OPRK1 PARP1 PDE7B PEX26 PGD PGLS PKMYT1 PLK2 PML POLH PSEN2 PSMC5 PTGER4 RAD51D RALA RAMP2 RANBP2 RBPJ RDH12 RPL38 RPS6 S1PR2 SCAMP3 SEPSECS SERTAD1 SHC1 SIRPG SLC11A1 SLC17A3 SLC4A1 SLC7A5 SMARCC2 SMUG1 SNRNP200 SON SPAM1 SPDYA SPHK1 STIM1 STK16 SULT1B1 TARBP2 TBX5 TGFB1 TGFB2 TGFB3 TLK1 TP63 TRIP6 TWIST2 USE1 VCX3B VPS4B
Column: pone.0123047.s004.xlsx-Table_S3_C5_BP_trt_5_-_trt_0-Unnamed_142
Caption: Romer Biological Process gene set analysis comparing 5 mg/kg morphine (trt5) to control (trt0).(XLSX)  Click here for additional data file

Genes (126): CADM1 CD14 CDC42 CDK5 CDKN2C CFLAR CHRNA1 CIDEA CLN6 CNTFR CUL2 CUL3 CXCL10 CYP11B2 DAPK1 DAPK2 DAZ1 DDIT3 DDX25 DMRT2 DPM3 DUSP5 DUX1 EDF1 EIF2AK1 EIF2B2 ERCC2 ERCC3 ERCC5 EREG ESPL1 FAAH FGFBP1 FOS FOSL1 FOXC1 FOXF2 FYB1 GALR3 GAS7 GATM GHRL GLMN GLRX2 GNA15 GRIN2B GSTM3 HCFC2 HEXIM2 HIRA HTATIP2 IL18 IL18RAP IP6K1 KCNMB4 KDELR2 MAML3 MAP3K10 MAP4K2 MAZ MCAT MED12 MEIS2 MGLL MID1IP1 MMP23B MX1 MYH7 NF2 NFS1 NLGN1 NPC1 NUAK2 P3H4 PABPC4 PAIP2 PARP3 PCDHB10 PEX3 PGLS PI4KA PLA2G15 PLAGL1 POLA1 POLI PPM1A PSENEN PSMD14 PTGIR RAD52 RALBP1 RAMP3 RDH5 REEP1 RFX3 RPL39 S1PR3 SCG2 SERINC1 SET SFN SLC17A4 SLC4A11 SLC7A6 SMAD3 SMARCE1 SNRNP40 SOD1 SPEG SPHK1 SPRR2A STIM2 STOM SULT1C2 TAX1BP1 TCF3 TGFB1 TGFBR1 THY1 TNF TP73 TRNT1 UGCG USP33 VTI1B WBP2NL
Column: pone.0123047.s004.xlsx-Table_S3_C5_BP_trt_5_-_trt_0-Unnamed_143
Caption: Romer Biological Process gene set analysis comparing 5 mg/kg morphine (trt5) to control (trt0).(XLSX)  Click here for additional data file

Genes (129): CADPS CD209 CDC42EP1 CDK5R1 CDKN2D CGREF1 CIAPIN1 CIDEB CLRN1 CNTN4 CUL3 CUL4A CXCL12 CYP1B1 DAPK2 DAPK3 DAZL DEDD DERL1 DNAJC19 DSP DUSP6 DYRK1B EGLN1 EIF2AK3 EIF2B5 ERCC3 ERCC5 ERF ERN1 EVL FABP5 FOSL1 FOSL2 FOXC2 FOXH1 FURIN FYN GAP43 GCH1 GFI1 GHSR GLP2R GLYCTK GNAI2 GRK1 GSTP1 HACD3 HDAC8 HIC1 HMGA1 ICMT IL18BP IL1A IP6K2 KHDRBS1 KNG1 LIN7A MAP2K3 MAP3K11 MAP4K3 MDM2 MED13 MEN1 MIA3 MIF MORC1 MXD4 MYH9 NCR1 NFX1 NPC1 NR1H4 NUAK2 NUP62 OPTN PAIP2B PCDHB11 PEX6 PHKA2 PICK1 PLA2G4B PLP1 PML POLD1 POLL PPP5C PRKN PTH1R RAD54B RCE1 RDH8 RER1 RERE RIPPLY1 RNASE2 RPL3L S1PR4 SCG5 SERINC2 SFTPD SHC1 SLC17A5 SLC7A7 SMC3 SNAI2 SNRNP70 SOD1 SPDYA SPRED1 SPRR2B SST SURF1 TAX1BP1 TBX3 TCF4 TCIRG1 TGFB2 TGFBR2 TGFBR3 TINAG TNFSF14 TRERF1 TRPC4AP VAX2 VCP WFDC2 ZFYVE16 ZNRD2
Column: pone.0123047.s004.xlsx-Table_S3_C5_BP_trt_5_-_trt_0-Unnamed_144
Caption: Romer Biological Process gene set analysis comparing 5 mg/kg morphine (trt5) to control (trt0).(XLSX)  Click here for additional data file

Genes (125): AGO1 CALR CD24 CDC42EP2 CDK6 CDKN3 CGRRF1 CIB1 CLCF1 CNTN4 CNTN6 CRIPTO CUL4A CUL5 CXCL9 CYP2J2 DAPK3 DAXX DBP DEFB103A DERL2 DSCAML1 DUSP10 DUSP8 E2F1 EGR1 EIF2AK4 ERCC6 ERN1 ERN2 EXOSC2 F2 FADS1 FOXD3 FOXK2 FOXN1 FPR1 FXN GBP2 GCHFR GFI1B GHRHR GLCE GMFB GML GNAI3 GRM1 HDAC4 HEXIM1 HIF1A HMGA2 IL1R2 IL1RAP INS IP6K3 KIF13B LARGE1 LLGL1 MAP3K12 MAP4K4 MAPT MDM4 MED14 MLYCD MMRN1 MOV10L1 MRTFB MYL6 NDUFA13 NKRF NR1H4 NUBP1 OPA1 OXSM PCDHB13 PCNP PDIA2 PEX7 PIF1 PIGQ PLA2G4C PMP22 POLE POLQ PPARGC1A PPM1G PTEN PTHLH RAD54L RALBP1 REN RGR RHOB RPAIN RPL4 RSF1 S100B SAA1 SCIN SERINC5 SHH SLC17A7 SLC7A8 SNRPA1 SNW1 SOD1 SPRED2 SRI SSTR1 STMN1 SUMO1 SYK TBX3 TFAP2B TGFBRAP1 THY1 TIMP1 TLE1 TNPO1 TRAPPC10 TRIM28 TRPS1 TYR WAS XRN2
Column: pone.0123047.s004.xlsx-Table_S3_C5_BP_trt_5_-_trt_0-Unnamed_145
Caption: Romer Biological Process gene set analysis comparing 5 mg/kg morphine (trt5) to control (trt0).(XLSX)  Click here for additional data file

Genes (129): CANX CD3G CDC42EP4 CDK7 CDT1 CHEK1 CIDEA CLEC7A COG3 COL10A1 CRIPTO CUL5 CXCR2 CYCS DAG1 DAXX DCC DDIT3 DEK DERL3 DSP DUSP12 DUSP9 E2F2 EHF EIF2B1 EIF3A ERCC8 ERN2 ESR2 EXOSC3 F2 F2R FADS2 FOXE1 FOXN1 FOXO4 FPR2 GABARAP GCK GEM GHRL GLMN GMFG GML GNAQ GNL3 GRM2 HDAC7 HEXIM2 HIRA HMGB1 IL2 IL36R IPO5 IPPK KIF1A LCAT LPXN MAP3K13 MAP4K5 MDFIC MED1 MED17 MNAT1 MSMO1 MST1R MYL6B MYO18A NDUFS3 NF1 NF2 NKX2-5 NUSAP1 OXSM PAH PAX7 PCDHB14 PDHB PDIA3 PMM2 PMS1 PNPLA3 PPIH PPP1R13B PPP1R15A PPP5C PRG3 PTPA PTPRC RAN RGN RGS16 RIMS1 RNF11 RPGR RPL41 RUNX2 SAA1 SCNN1A SERTAD1 SIGIRR SLC22A1 SLC2A4 SLC7A9 SNRPB SNX6 SPACA3 SPRED1 SPRR2D SSTR2 STC1 STRADA SUGT1 SYT1 TDG TGFB1 TIPIN TLE2 TLR8 TOMM20 TRIO TRPC1 TSPO UAP1 UBB XRN2 ZBTB7B ZFP36
Column: pone.0123047.s004.xlsx-Table_S3_C5_BP_trt_5_-_trt_0-Unnamed_146
Caption: Romer Biological Process gene set analysis comparing 5 mg/kg morphine (trt5) to control (trt0).(XLSX)  Click here for additional data file

Genes (127): CARD8 CD74 CDC42EP5 CDKN1A CENPF CHMP1A CIDEB CLNK COG7 COL11A1 CXCL1 CXCR4 DAD1 DBH DCC DDAH2 DDX25 DGKK DMBX1 DSPP DYRK1A E2F3 EID1 EIF2B2 EIF3C ERN1 ESRRG EXOSC7 F2 F2R FBXO5 FDPS FOXE3 FOXN3 FSCN2 GABBR2 GAP43 GCLC GIPR GLMN GMDS GMNN GNAS GNRH1 GPAA1 GRM3 HES1 HIF1A HMGA1 IL20 IL27 IRAK2 KCNMB4 KIF1B LCK MALT1 MAP3K2 MAPK10 MED1 MED12 MED21 MNX1 MVK MYO18A MYO1E NF1 NFATC3 NFX1 NLRP12 OPA1 PAH PCDHB16 PDIA4 PEA15 PEPD PFKFB1 PMS2 POMT1 POP1 PPP1R10 PPP1R15A PPP6C PRG3 PRKCG PXK RAC1 RB1 RGS1 RHO RNF144B RPH3AL RPL11 RPL5 RYBP S1PR2 SCG2 SCNN1B SFN SLC22A16 SLC30A5 SMS SNRPB2 SOCS1 SPI1 SPN SPRED2 SPRR2E SSTR3 STRADB SUN2 TAC1 TAPBP TESMIN THRAP3 TLE3 TMPRSS6 TMX1 TNFRSF11A TNP1 TOMM22 TRPC3 UGDH UHMK1 UTF1 UTP11 YBX2 ZNF675
Column: pone.0123047.s004.xlsx-Table_S3_C5_BP_trt_5_-_trt_0-Unnamed_147
Caption: Romer Biological Process gene set analysis comparing 5 mg/kg morphine (trt5) to control (trt0).(XLSX)  Click here for additional data file

Genes (124): CARTPT CDC37 CDC7 CDKN1B CFL1 CIAPIN1 CIDEC CNKSR1 COL12A1 COL4A4 CXCL10 CXCR5 DAP DDAH2 DDX41 DEDD DES DHCR24 DNAJC1 DUSP2 DVL1 DYRK1B E2F6 EID2 EIF2B3 EIF3D ERP44 EZH2 F2R FADD FDXR FGD1 FOXF1 FOXO1 FTO GABRB2 GCGR GCLM GLA GNAZ GPAA1 GPI GPNMB GPS1 GRK1 GRM4 HESX1 HIRA HMGA2 HMGB2 IFNLR1 IL27RA IRAK3 KDELR1 KIF1C LDB1 MAP3K11 MAP3K3 MAPK11 MED12 MED13 MED6 MTF1 MTNR1A MYO6 NEU3 NFATC4 NKRF NLRC4 NR0B1 PACSIN2 PCDHB2 PEPD PEX1 PF4 PFKFB1 PFKL PPARA PPARGC1A PPP1R9B PPT1 PRC1 PRKCG QPRT RAD1 RALBP1 RCC1 RLBP1 RNF217 RPL6 RTP1 S100A11 S1PR4 SCAMP1 SCNN1G SFTPD SHC1 SLC22A2 SLC34A3 SNCAIP SNRPC SPN SPRR2A SPRR2F SSTR4 STAT3 STRADA TAB1 TAF1 TFR2 TMEM176B TMX1 TNF TNFRSF1A TNFSF12 TNFSF13 TOMM34 TOPORS TRPC4 VCP VWC2 WARS1 XRCC6 ZP2
Column: pone.0123047.s004.xlsx-Table_S3_C5_BP_trt_5_-_trt_0-Unnamed_148
Caption: Romer Biological Process gene set analysis comparing 5 mg/kg morphine (trt5) to control (trt0).(XLSX)  Click here for additional data file

Genes (125): CAV1 CDH1 CDKN1C CFLAR CIDEA CIT CNR1 COL13A1 COLQ CXCL5 CXCR6 DAP3 DDX41 DEDD DEFB103A DNAJA1 DNMT1 DUSP22 DVL2 DYRK2 ECD EIF2B4 EIF3E ELAVL2 EZR FADD FCMR FGD2 FGF2 FLNA FOXF2 FOXO3 FZD2 GABRR1 GBA2 GGCX GHRL GLP1R GNB1 GPR183 GPS2 GPX1 GRM5 GSDME GYG2 HASPIN HEY1 HLF HMGB1 HNF1A IFNL1 IFNLR1 ITGB2 KDELR2 KIF3B LPAR2 MAP3K6 MAPK13 MAPK8IP2 MED13 MED14 MRTFB MXD4 MYCBPAP MYO9B NFE2L1 NKX2-5 NME2 NPC1 NR0B2 PAFAH1B1 PCDHB3 PEX10 PFKFB1 PFKM PIK3R2 PLA2G15 PNKP PPARD PPP2R3B PPY PRMT5 PTEN RAB3A RAD17 RAMP1 RASA1 REC8 ROM1 RPL7 RTP2 SCAMP2 SCRN1 SELENOS SERINC1 SET SLA2 SLC22A3 SLC40A1 SLIT2 SNRPD1 SOD1 SPHK1 SPRR2B SPRR2G SSTR5 STRADB STUB1 SUDS3 TAOK2 TARDBP TCAP THY1 TNF TNFAIP8 TNFSF12 TNFSF13 TNNC1 TONSL TP53 TRPC5 VPS45 XYLT1 YAF2 ZFYVE9
Column: pone.0123047.s004.xlsx-Table_S3_C5_BP_trt_5_-_trt_0-Unnamed_149
Caption: Romer Biological Process gene set analysis comparing 5 mg/kg morphine (trt5) to control (trt0).(XLSX)  Click here for additional data file

Genes (123): CBL CDH13 CDKN2A CGREF1 CIRSR CLCF1 CNR2 COL17A1 COPA CRIPTO CXCR2 DAPK1 DEDD DEDD2 DEFB1 DEK DNAJB1 DR1 DUSP3 DVL3 DYRK3 EDF1 EIF2B5 EIF3F ELF1 ELOB FAS FASTKD4 FBL FCMR FGD4 FOS FOSL1 FOXH1 FOXO4 FYRD1 FZD5 GABRR2 GBGT1 GHRL GHSR GNA15 GNB2 GRM7 GSK3B GSPT1 GTPBP4 GYPC HEY2 HMGB1 HNF1B IFNL1 IL32 ITLN1 KHDRBS1 KIF4A LPAR3 MAP3K8 MAPK14 MATN1 MED14 MED16 MMS19 MYC NAGPA NCOA4 NFKB1 NLRP12 NME3 NPC1L1 NR1H2 PAK1 PCDHB4 PEX12 PGD PIM1 PLA2G15 PLOD1 PNP PPP1R8 PRMT5 PRUNE2 PTGDR2 PTTG1IP PYGB RAD21 RAPSN RASGRP4 REN RINT1 RP1 RPL7A RTP3 SCAMP3 SCTR SENP1 SERINC2 SIN3A SLC22A4 SLC4A1 SNRPD2 SOD1 SPHK1 SPR SPRED1 SRD5A2 SUMO1 TAB1 TARBP2 TMPRSS3 TNFAIP8 TNFRSF10D TNFSF13B TNNC2 TNNI3 TP53 TP73 TPR TRPC6 WHRN XPO6 YARS1 YWHAH
Column: pone.0123047.s004.xlsx-Table_S3_C5_BP_trt_5_-_trt_0-Unnamed_150
Caption: Romer Biological Process gene set analysis comparing 5 mg/kg morphine (trt5) to control (trt0).(XLSX)  Click here for additional data file

Genes (122): AGO1 CBLB CCN1 CDK13 CDKN2AIP CEP290 CGRRF1 CLASP1 CLN3 COL18A1 COL4A3 CORIN CRIPTO DAPK2 DEDD2 DEFB4A DFFA DHRS3 DMBX1 DNAJB2 DRAP1 DUSP4 DYRK3 DZIP3 EFTUD2 EIF3G ELF2 FAS FASLG FGD1 FGD5 FOSB FOXC2 FOXK2 FOXP3 GAA GAD1 GDE1 GHSR GLA GNAI2 GNB3 GPR65 GRM8 GTF2H1 GTPBP4 GYS2 HCLS1 HEYL HMGB2 HNF4A IL2RA IL4 JAK2 KIF13B KIF5A LYN MAP3K9 MAPK8 MAZ MED17 MNAT1 MYCN NAPA NFRKB NLRP14 NOTCH2 NPC2 NR0B1 NR1I2 PCDHB5 PCLO PEX13 PGLS PLG PLOD1 PNPLA8 POLA1 PPT1 PTEN PTPRC PYCARD PYGM RAD23A REL RIMS1 RNF139 RP2 RPL8 RTP4 SCARF1 SEC22A SERINC5 SIRT1 SKP2 SLC22A6 SLC4A11 SNRPD3 SPN SPRED2 SPRR2D SSTR1 ST3GAL2 SUPT4H1 TAC1 TAOK2 TBX5 TGFA TGFB1 TGFBR1 TNFRSF10D TNFRSF18 TNFSF4 TNNT1 TP63 TRAK1 TREX2 TRPM2 TRPV4 VANGL2 XPO7 ZBTB38
Column: pone.0123047.s004.xlsx-Table_S3_C5_BP_trt_5_-_trt_0-Unnamed_151
Caption: Romer Biological Process gene set analysis comparing 5 mg/kg morphine (trt5) to control (trt0).(XLSX)  Click here for additional data file

Genes (125): CCL3 CDK2 CDKN2B CEP57 CHEK1 CLCF1 CLN5 COL19A1 CORO2A CP DAB2 DAPK3 DFFA DFFB DIAPH1 DNAJB4 DNAJC1 DOCK1 DUSP5 DYRK1B EBP ECE2 EHF EIF2S3 EIF3H ELF3 FASLG FASTK FGD2 FGD6 FOSL1 FOXN1 FPR1 FST GAD2 GATA3 GIPR GLA GLCE GNAI3 GNG4 GTPBP1 GTPBP4 GUCA1A HAS1 HCK HGS HMGB2 HNF1A HNF4G HPCAL4 IL2RG IL5 JAK3 KIF1A KIF5B MAFB MAP4K1 MAPK8IP1 MDM2 MED21 MED23 MRPL12 MYF5 NAPG NFX1 NME5 NPTN NR0B1 NR0B2 NR6A1 PCDHB6 PDPK1 PEX14 PLA2G15 PML PNPLA8 POLB PPARA PRDX6 PTPRC PYDC1 RACGAP1 RAD23B RELA RIT2 RPE65 RPL9 SAMD4A SCG2 SCIN SDHA SEC22B SHC1 SHH SIRT2 SLC22A7 SLC9A1 SMC1A SNRPF SPRR2E SSTR2 ST3GAL6 STRADA SUPT5H SYK TAC3 TARBP2 TGFA TGFB1 TGFB1I1 TGM3 TIMP1 TNFRSF18 TNFRSF6B TNNT2 TP73 TRAM1 TRIAP1 TRPM3 TSHR USH1C VEGFA YWHAH ZMIZ2
Column: pone.0123047.s004.xlsx-Table_S3_C5_BP_trt_5_-_trt_0-Unnamed_152
Caption: Romer Biological Process gene set analysis comparing 5 mg/kg morphine (trt5) to control (trt0).(XLSX)  Click here for additional data file

Genes (124): CCL5 CDK4 CDKN2C CETP CHMP1A CLIC4 CNTN4 COL1A1 CORT CRIPTO CXCL12 CXCL8 DAXX DCTN2 DFFB DHCR24 DLG4 DNAJB5 DNMT1 DOK1 DUSP6 DYRK2 ECE2 EGFR EID1 EIF3A EIF3I ELF4 FASTK FGD4 FGF2 FOSL2 FOXL2 FOXN3 FPR2 GABPB2 GALR2 GCLC GLMN GLRA1 GLYAT GNAQ GNG7 GUCA1C GZMA HBS1L HCFC1 HCLS1 HNF1B HNF4A HNRNPAB HOXC10 IL1RAPL2 IL32 KALRN KIF1B KLHL2 MAP4K2 MAPK8IP2 MC4R MDM4 MED24 MED6 MSTN MYF6 NCBP2 NLRP3 NPM2 NR0B2 NR1H2 NRG1 NUDT2 PCDHB9 PEX1 PEX16 PLA2G4B POLD1 PPARA PPARD PPT1 PSMC5 RAB35 RAD1 RAD50 REN RPGR RPS10 SCG5 SCN1B SCRN1 SDHB SEC22C SEPSECS SIAH1 SIRT4 SLC22A8 SLC9A7 SMAD3 SMC3 SNRPG SPMAP2 SPRR2F SSTR3 STRADB SULT1A1 TACR1 TARBP2 TBX2 TGFB2 THY1 TLR1 TMEM8B TNFRSF6B TNFSF18 TPM1 TRERF1 TRIP6 TRPV5 TSPAN31 UBE2A USH1G ZFYVE16 ZIC1 ZNF423
Column: pone.0123047.s004.xlsx-Table_S3_C5_BP_trt_5_-_trt_0-Unnamed_153
Caption: Romer Biological Process gene set analysis comparing 5 mg/kg morphine (trt5) to control (trt0).(XLSX)  Click here for additional data file

Genes (116): CCL8 CDK5 CEBPG CHKA CHRNA7 CLN3 COL1A2 COL4A3 CRHR1 CXCL13 DCC DDX11 DHCR24 DIABLO DLL4 DNAJC4 DOK2 DR1 DUSP8 E2F1 EDA EHMT1 EIF3B EIF3J ELAVL2 ELF5 FGD5 FLNA FOXD3 FOXL2 FOXO1 GALR3 GATA1 GATA3 GCLM GLRB GMDS GNAS GNPAT GNRHR GUCY2D HAMP HDAC10 HERC5 HNF4A HNF4G HOXC5 HTR1A IL3 IL4 IL9 KIF1C KPNA1 MAP4K3 MAPK8IP3 MCHR1 MED1 MED26 MRTFB MYO6 NCKIPSD NMI NR0B1 NR1H4 NR1I2 NRIP1 PCBP4 PDE7B PEX19 PLA2G1B PLA2G4C POLD2 PPARD PPARGC1A PRDX2 PSMD14 RAB3GAP2 RAD17 RAD51 RGN RIDA RPS11 RRH SCN2B SDHC SEC22A SEC23IP SET SIAH2 SIRT5 SLC26A2 SMC4 SNRPN SOD1 SPRR2G SSTR4 SULT1A2 TAB1 TAS2R1 TBX3 TGFA TJP1 TLR3 TLR6 TM4SF4 TNFSF18 TPD52L1 TPT1 TRAF2 TRIM28 TRNT1 TTK UBE2B UCP1 USH2A ZFYVE9
Column: pone.0123047.s004.xlsx-Table_S3_C5_BP_trt_5_-_trt_0-Unnamed_154
Caption: Romer Biological Process gene set analysis comparing 5 mg/kg morphine (trt5) to control (trt0).(XLSX)  Click here for additional data file

Genes (120): CCS CDK5R1 CFLAR CHMP1A CIAPIN1 CNOT8 COL2A1 COL4A4 CRHR2 CXCR3 DDAH2 DIABLO DMPK DNAJB13 DRAP1 DRD1 DUSP1 DUSP9 E2F6 EGF EIF2AK1 EIF3C EIF4A2 ELAVL4 ELK1 FGD6 FOXE1 FOXL2 FOXO1 FOXO3 GATA4 GCGR GCH1 GCLC GCM1 GMPS GNA12 GNG3 GPAA1 GPER1 GUCY2F HCLS1 HDAC11 HEXIM1 HNF4G HOXC5 HOXC6 HS3ST3B1 ICOSLG IL4R INHBA ITM2B KIF3B KPNA2 LATS1 MAP4K4 MAPK9 MED12 MED27 MMS19 MPV17 MYOD1 NAA15 NEFL NOD1 NR1I2 NR5A1 NR6A1 NSD1 PCSK9 PEX26 PI4KA PLD2 PNPLA3 POLD4 PPARGC1A PRG3 PRKCZ PYGB RAD21 RAD51B RAD9A RANBP2 RGS11 RPS12 RS1 SDHD SEC22B SEC62 SERGEF SFTPD SLA2 SLC26A3 SMURF1 SNW1 SPDYA SRI SSTR5 STAB1 STAT1 SULT1B1 TAOK2 TAS2R5 TCEAL1 TEAD3 THY1 TLN1 TLR4 TNFRSF8 TNFSF15 TPT1 TPX2 TRAF6 TRIAP1 TRPC4AP UBB UBE2N UCP2 VEGFA XCL1
Column: pone.0123047.s004.xlsx-Table_S3_C5_BP_trt_5_-_trt_0-Unnamed_155
Caption: Romer Biological Process gene set analysis comparing 5 mg/kg morphine (trt5) to control (trt0).(XLSX)  Click here for additional data file

Genes (117): CCT8L2 CDK6 CHEK2 CIDEA CMKLR2 CNTN4 COL4A2 CRADD CXCR4 DEDD DERL2 DNAJB13 DNAJB6 DNAJC19 DRD2 DUSP10 DYRK1A DYRK1B EBI3 EGFL7 EIF2AK3 EIF3D EIF4A3 ELF1 ELK3 FIS1 FOXF1 FOXO4 FOXP3 GATA6 GCHFR GCK GCLC GDNF GNAI2 GPR143 GPS1 GPX4 HAP1 HDAC4 HDAC6 HEXIM2 HNRNPAB HOXC6 HOXD13 HS3ST5 IFITM1 IL6 INHBB JARID2 KIF4A KPNA3 LATS2 MAP4K5 MAPKAPK2 MED13 MED30 MNAT1 MT2A NAA16 NCOA6 NF1 NOX4 NR5A1 NR6A1 NRG1 ORC2 PDCD5 PEX3 PLEK2 PLP1 POLE POP1 PRG3 PROC PTGDS RAD50 RAD51C RASSF1 REEP1 RGS12 RNASE2 RPS17 RTP3 SEC22C SEC63 SGSH SHH SLC1A1 SLC22A16 SLC26A4 SMAD2 SMURF2 SPO11 SPOP STAB2 STC1 STRADA SULT1C2 TACR1 TARBP2 TCF25 TFCP2L1 TGFB2 TLN2 TLR6 TNFRSF9 TPD52L1 TRAT1 TRIAP1 TRPS1 TXNDC5 UBE2N UBE2V1 UCP3 VEGFB XCR1
Column: pone.0123047.s004.xlsx-Table_S3_C5_BP_trt_5_-_trt_0-Unnamed_156
Caption: Romer Biological Process gene set analysis comparing 5 mg/kg morphine (trt5) to control (trt0).(XLSX)  Click here for additional data file

Genes (116): CD14 CDK7 CHRM1 CHRNA7 CIRSR COL18A1 COL4A3 CRIPTO CRKL CRTAM CYP11B2 DEDD2 DHPS DNAJB6 DNM1L DOC2A DRD3 DYRK1B DYRK2 ECD EGR2 EIF2AK4 EIF3E EIF4B ELF2 ELL FLNA FOXF2 FOXP3 FPR1 GATAD2A GCK GCLC GDNF GHRL GNAQ GPR12 GPS2 GRM8 HACL1 HCRT HDAC5 HIPK3 HNRNPF HOXD13 HPGD HS6ST1 HSBP1 IGF1 IL6R IRAK2 JRKL KIF5A KPNA4 LCK MAPK12 MARK1 MED14 MED4 MRPL12 NCBP1 NDC1 NEUROD2 NFKBIE NRIP1 NSDHL OAZ3 ORM1 PA2G4 PDCD6 PEX6 PMP22 POLE2 PPARA PRC1 PROK2 PTGDS PTGES RAD51 RAD52 RB1 RERE RGS14 RNASE3 RPS19 RTP4 SEC23A SELENOS SHPK SIGIRR SLC1A2 SLC30A5 SLC67A1 SMAD3 SPCS1 SRPK1 STRADB TAC1 TAC3 TBL3 TESMIN TGFB1 TGFB2 TLR7 TNFSF15 TRAF2 TRPV1 TSPO TTK TXNDC5 UBB UBE2V2 UTF1 VEGFA VIP ZNRD2
Column: pone.0123047.s004.xlsx-Table_S3_C5_BP_trt_5_-_trt_0-Unnamed_157
Caption: Romer Biological Process gene set analysis comparing 5 mg/kg morphine (trt5) to control (trt0).(XLSX)  Click here for additional data file

Genes (118): ADGRA1 ANOS1 CD209 CDKN1A CHRNA7 CHRNB1 CLASP1 COL4A3 COL4A4 CRYAA CXCL1 CYSLTR1 DFFA DKC1 DNM1L DOCK1 DRD1 DRD4 DYRK2 E2F1 EDA EEF1E1 EGR3 EIF3F EIF4G2 ELF3 ELL2 EP300 FLNB FOXH1 FST GABBR1 GCLC GCLM GDF15 GHRL GLI1 GLO1 GP1BA GPX1 GUK1 HADHB HCRTR1 HDAC7 HOXC5 HS3ST5 HSBP1 HSF4 HSPA2 HSPB1 IGF1R IL6ST ITGB1 KIF5B KPNA5 LIMK1 MAPK15 MARK2 MED16 MED7 MSTN MYC NCK1 NEUROG1 NFKBIL1 NSD1 NSMAF OPRK1 ORM2 PAIP2 PDCD7 PEX7 POLE3 PPARD PREX1 PSEN1 PTGES PTGES3 RAD51B RAD54B RBBP8 RGS16 RNASE6 RPAIN RPS2 SAG SEC23B SERGEF SLC1A3 SLC22A2 SLC25A10 SLC31A1 SMAD4 SOCS1 SPG7 SRPK2 STAG3 TAB1 TARBP2 TGFA TGIF1 TLR8 TNIP1 TOB1 TP53 TPD52L1 TRAF6 TRAT1 TST TTN UBE2N UBR3 UBR5 UHMK1 VEGFA VIPR1 XIAP XRCC6
Column: pone.0123047.s004.xlsx-Table_S3_C5_BP_trt_5_-_trt_0-Unnamed_158
Caption: Romer Biological Process gene set analysis comparing 5 mg/kg morphine (trt5) to control (trt0).(XLSX)  Click here for additional data file

Genes (119): CD24 CDKN1B CHRNB4 CIAO1 CIAO3 CLCF1 COL5A2 COMMD7 CRYAB CXCR2 DCBLD2 DHCR24 DLEC1 DOCK1 DPF1 DRD2 DRD5 DYRK3 E2F6 EDA2R EGLN1 EIF2AK3 EIF3G EIF4G3 ELF4 ELL3 EPHA5 FOXK2 FOXL2 FUBP1 GABBR2 GCM1 GDF5 GHRL GLI2 GLO1 GP9 GPR15 GPX1 GRM2 HAO1 HBS1L HCRTR2 HDAC9 HOXC6 HSF2 HTATIP2 HUS1 HUWE1 IGF2BP2 IGFBP6 IL7 ITK KALRN KLHL2 KPNA6 LIPE MAPK3 MAST1 MED17 MIS12 MYO6 NCK2 NFATC3 NLGN1 OR10J1 ORC2 OXSM PABPC4 PAIP2B PLAGL1 POLG PPIH PPP1R8 PRG3 PRKG1 PTGES3 PTGS1 RAD51D RAD54L RASA1 RCC1 RGS2 RNASEH1 RPGR RPS27 SCN10A SEC24B SLC1A6 SLC22A4 SLC2A2 SLC31A2 SMAD3 SMARCC2 SPN SQSTM1 SRRM1 SUGT1 TAOK2 TEAD3 TFR2 THY1 TIMELESS TLR9 TNP1 TOB2 TP63 TRAF2 TRAF7 TSHR TYR UBE2C UNG VCP VLDLR XIAP YAF2 YWHAZ ZAP70
Column: pone.0123047.s004.xlsx-Table_S3_C5_BP_trt_5_-_trt_0-Unnamed_159
Caption: Romer Biological Process gene set analysis comparing 5 mg/kg morphine (trt5) to control (trt0).(XLSX)  Click here for additional data file

Genes (117): CD3G CDKN1C CIDEA CILK1 CKAP5 CLIC4 COL5A3 CREBZF CRIPTO CSE1L CXCR4 DDIT3 DIABLO DLG1 DPF1 DPF2 DRD4 DTX1 DZIP3 EBI3 EDF1 EGLN2 EIF2B2 EIF3H EIF4H ELF5 ELP2 EPHA8 FOXN1 FSCN1 GABPB2 GADD45A GDNF GFI1 GHSR GLMN GPR17 GPR68 GPX1 GRM3 GRM4 HAO2 HELLS HOMER1 HOXD13 HPGD HSF2BP HTATSF1 IFNW1 IGFBP7 IL10 IL7R KCNIP2 KCNN4 KMT2A KPNA1 KPNB1 LMTK2 MAPK4 MAVS MED23 NAA15 NCOA6 NDUFS1 NFE2 NLRP12 OR2H2 PA2G4 PARP4 PAWR PCYT1B PLG POLG2 PPP1R10 PPT1 PTGS1 PTS PXK PYY RAD52 RAD9A RELA RGS20 RHOB RNASEH2A RPL11 RPS3 SFRP5 SLC26A3 SLC2A4 SLC34A1 SLC5A7 SMARCE1 SNAPIN SRGN SRSF1 STUB1 SYCP1 TFCP2L1 THY1 TLE1 TLR6 TMSB4Y TOP2A TP53I11 TPPP TRAF6 TRIB1 UAP1 UPF1 USH1C VIPR1 VPS45 XCL1 YWHAH YWHAZ ZNF675
Column: pone.0123047.s004.xlsx-Table_S3_C5_BP_trt_5_-_trt_0-Unnamed_160
Caption: Romer Biological Process gene set analysis comparing 5 mg/kg morphine (trt5) to control (trt0).(XLSX)  Click here for additional data file

Genes (114): CD74 CDKN2A CIDEB CKLF CLN3 COL6A3 CRIPTO CRYAA CSNK2A2 CXCL8 CXXC5 DERL1 DLG5 DNAJB6 DPF2 DTNA DUOX1 DUSP22 ECD ECE2 EGF EIF2AK1 EIF2B4 EIF3I EIF5 ELK1 ELP3 EPHB2 FOXN3 FSCN2 GADD45B GATA1 GFI1B GHRH GIPR GNPAT GPR176 GRK1 GRM4 GSK3B HDLBP HLA-DRB3 HPRT1 HSBP1 HTATIP2 ICMT ID4 IL11 IL12B IRF8 KCNN3 KIR2DL4 KPNA2 KRT18 LTK MAPK6 MBIP MED24 MNAT1 NAA16 NF1 NFATC2 NFX1 NLRP3 OR7C1 PAIP2 PCGF6 PCYT2 PF4 PMAIP1 POLH PPT1 PRDX6 PTS PYCR1 QPRT RAC1 RAD54B RBBP8 RGS3 RINT1 RNASET2 RNF7 RPS3A RTP1 SFTPD SIX3 SLC2A5 SLC34A1 SLC34A2 SLC6A1 SNAI2 SRGN SRSF10 ST14 TAF1 TGFA TGFB1 TMPRSS3 TNF TNFRSF8 TNFSF15 TRAF1 TRAF7 TRIB2 TRO TSC1 UGDH UVRAG WASF2 XCR1 XPO6 ZBTB38 ZW10
Column: pone.0123047.s004.xlsx-Table_S3_C5_BP_trt_5_-_trt_0-Unnamed_161
Caption: Romer Biological Process gene set analysis comparing 5 mg/kg morphine (trt5) to control (trt0).(XLSX)  Click here for additional data file

Genes (115): CDC23 CDKN2AIP CIDEC CLCA1 CNOT8 COL7A1 CRYAB CTNNB1 CYCS DERL2 DNAJA2 DPF1 DUOX2 DUSP22 DYRK2 DYSF EDA EGFR EIF2AK3 EIF2B5 EIF3J EIF5A ELL ELP1 ELP4 EPM2A FOXO1 GAA GADD45G GATA2 GHRL GLI1 GLRX2 GPC3 GPR183 GRM6 GRM7 GSK3B GSTP1 HNF4A HRH2 HRH3 HSF4 HTATSF1 IGF1R IL12B IL17A ING4 KCNQ2 KIR2DL1 KIR2DS3 KPNA3 LGTN LYN MAPK8 MDFI MED26 MTIF2 NCBP1 NFYC NMUR2 NOP58 NOTCH4 OVGP1 PAIP2B PDCD4 PDSS1 PLA2G2D PML POLI PPY PRKCG PYCR1 QDPR RAB3A RAC3 RAD54L RBM14 RGS4 RIDA RNF11 RPRM RPS4Y1 RTKN RTP2 SH3BP4 SIX6 SLC2A8 SLC34A3 SLC6A2 SNAP23 SNW1 SRSF11 SSR1 STUB1 TAF1L TGFB1 THY1 TLR3 TNK2 TNP1 TPD52L1 TRAF2 TRIB1 TRIB3 TRPV4 TSPY1 UMOD VCP WARS1 XCR1 XPO7 ZIC1 ZMIZ2 ZWINT
Column: pone.0123047.s004.xlsx-Table_S3_C5_BP_trt_5_-_trt_0-Unnamed_162
Caption: Romer Biological Process gene set analysis comparing 5 mg/kg morphine (trt5) to control (trt0).(XLSX)  Click here for additional data file

Genes (111): CDC37 CDKN2B CITED2 CLCA2 CNTN4 COL9A1 CTSB DAPK1 DPF2 DTYMK DYRK2 E2F1 ECEL1 EDA2R EFEMP1 EGLN1 EHMT1 EIF2B1 EIF4A2 ELANE ELF3 ELL2 ENG ERBB2 FOXO3 GALR1 GATA3 GEMIN4 GHSR GLI2 GLYAT GPC4 GPR19 GRM8 GSTP1 HDAC4 HPGD HS3ST3B1 HTATIP2 HTR1B ICOSLG ID4 IGFBP3 IKZF3 IL12RB1 IL17F INHA KIR2DL3 KIR3DL2 KLK8 KPNA4 LAMTOR5 LIN7A MAP2K6 MAPKAPK2 MDFIC MED27 MTIF3 NCK1 NHERF4 NKX2-5 NPAS2 NPC1 OXTR PAWR PDSS2 PLA2G2E POLK PPARG PRSS2 PTTG1IP QDPR RACGAP1 RAN RAPSN RARS1 RECQL RGS5 RNF144B RPS5 RTN4 RTP3 RUNX3 SLC26A4 SLC35A1 SLC39A1 SLC6A4 SNAP23 SNAP25 SNX6 SRSF12 SSR2 SUFU TARDBP TIMP1 TLR6 TP63 TPP1 TRAF2 TRIB2 TRPV5 TSPYL2 UBP1 UTP20 WHRN WRNIP1 XCL1 XYLT1 YBX3 YWHAH ZNF423
Column: pone.0123047.s004.xlsx-Table_S3_C5_BP_trt_5_-_trt_0-Unnamed_163
Caption: Romer Biological Process gene set analysis comparing 5 mg/kg morphine (trt5) to control (trt0).(XLSX)  Click here for additional data file

Genes (108): CDCA5 CDKN2C CLCA4 CLCF1 COL18A1 COL9A2 CTBP1 CUL1 DAPK2 DLC1 DTX1 DUSP22 E2F1 EDF1 EDN2 EEF1E1 EGR1 EIF2AK1 EIF2B2 EIF4A3 ELAVL2 ELL3 ELN ELP1 ENO1 ERBB3 FASTKD4 FOXO4 GALR3 GATA4 GHRL GJA1 GLIS1 GNAI2 GPR20 GSC2 GTF2H1 HDAC1 HDAC5 HS3ST5 HSD11B2 HTATSF1 HTR1D IFI16 IL12RB2 IL18 IL4 INHBA KLRC2 KPNA5 KRT1 KRT2 LAMTOR5 LMAN1 MAP3K10 MAP3K20 MARK1 MED30 MIB2 MUC20 NCK2 NPAS2 NPC2 NRIP1 PARN PCGF6 PEMT PER1 PLA2G7 POLL PPP1R13B PSMC5 PYCARD RAN RARS1 RB1 RECQL4 RGS9 RIMS1 RNF217 RPS6KB2 RTP4 SARS2 SCG2 SERTAD1 SLC26A5 SLC35A2 SLC39A2 SLC6A5 SNAP29 SPI1 SRSF2 STAP1 SYVN1 TLR1 TLR7 TNFSF15 TPPP TRAF6 TRIB3 TRIM27 TSPAN4 UBXN8 VHL XAB2 XCR1 YARS1 ZDHHC17
Column: pone.0123047.s004.xlsx-Table_S3_C5_BP_trt_5_-_trt_0-Unnamed_164
Caption: Romer Biological Process gene set analysis comparing 5 mg/kg morphine (trt5) to control (trt0).(XLSX)  Click here for additional data file

Genes (108): CDH1 CEBPG CLCN4 CLEC11A COL4A2 COMP CTBP2 CUL2 DAPK3 DRD1 DYRK2 E2F1 EDNRA EEF1E1 EGF EHF EI24 EIF2AK3 EIF2B3 EIF2B4 EIF4B ELF1 ELP2 EMCN EP300 ERC1 FOXP3 GAP43 GATA6 GHSR GJA3 GLIS2 GOT2 GPR21 GTPBP4 GYPC HDAC1 HDAC3 HDAC7 HS6ST1 HSD17B10 HTR1E ID4 IFI6 IKBKE IKZF3 IL15 IL27 ILF2 JMY KLRC3 KPNA6 L1CAM LAT LMAN2L MAP3K11 MARK2 MED4 MIER1 MYH11 NCOA6 NPHP3 NPM1 NR0B2 NSD1 PDCD4 PEX14 PEX7 PICK1 PLAT POLQ PPP2CA PSMD14 PYDC1 RASA1 RCC1 RECQL5 RHOA RIT2 RPS9 SARS2 SCG2 SCLY SDHA SEMA4D SESN1 SLC35A3 SLC40A1 SLIT2 SNAPIN SNX1 SRSF10 SRSF4 STRADA TGFA TIMP1 TLR3 TLR8 TNNT2 TRAF7 TRAT1 TSPYL2 TUBGCP2 TWIST1 VAPB WARS1 XPC ZFYVE16
Column: pone.0123047.s004.xlsx-Table_S3_C5_BP_trt_5_-_trt_0-Unnamed_165
Caption: Romer Biological Process gene set analysis comparing 5 mg/kg morphine (trt5) to control (trt0).(XLSX)  Click here for additional data file

Paper: PMC4386824 (part 26 of 41)
